Source: Rummagene, which extracts columns of genes from supplementary tables. Genes are given as human symbols even where the study used another organism, and not in the table's order.

Genes (16): RHOU, NOTCH1, NOTCH3, ZAP70, PCGF5, SHQ1, B2M, PRMT1, GIMAP5, GAPDH, HMBS, HES4, DTX1, HES1, PTPRC, PGK1
Column: 40364_2025_878_MOESM1_ESM.docx-0-Gene

Paper: PMC12764086
